Paper: PMC12641108
Gene lists read by software from the paper's tables and supplementary files (Rummagene). Names were converted to human gene symbols, whatever the organism studied; row order is not kept.

Column: BRB3-15-e71029-s001.xlsx-S9-Unnamed_10; BRB3-15-e71029-s001.xlsx-S11-Unnamed_6
Genes (41): ZNF652, IL23R, ADAM15, PDE4B, ERBB4, INAVA, LONRF2, NECTIN2, GPR158, PICALM, NSF, CHRNB1, SCAPER, BCL7C, FCGR2A, SCARB2, TMEM106B, MCCC1, MYCL, ARHGAP15, EXOC4, MS4A2, APOE, UNC13A, SETD1A, BIN1, C9orf72, OTUD3, EP300, TMEM175, MED12L, PROX2, CKM, MOB3B, CLU, GPR139, PRKCB, MMRN1, COLQ, CPEB1, IL12RB2

Column: BRB3-15-e71029-s001.xlsx-S12-Unnamed_3
Genes (124): LRRC37A, SLC4A1, WNT3, MOB3B, ARL17B, ZBTB4, ZNF668, PROX2, CHRNB1, KANSL1, BCL3, CHADL, CTF1, ARHGAP15, ZNF646, YLPM1, HSD3B7, RANGAP1, MS4A6A, BLOC1S3, UBTF, APOC2, PDE4B, SCAPER, RPS6KL1, CDC42, MS4A4E, IQCK, NECTIN2, APOC1, EFNA4, EXOC4, MED12L, STX1B, NSF, SNCA, TOMM40, CBLC, PRSS53, TMEM266, RELB, MCCC1, APOE, CACNA1S, IGSF23, NLGN2, NKPD1, L3MBTL2, ZNF652, DLST, SLC35G6, GPRC5B, TRAPPC6A, EFNA3, VPS35L, KIF21B, BIN1, CEACAM19, KNOP1, PVR, ETFA, KLC3, MYCL, SPEM2, TMEM102, ERBB4, GPR87, LONRF2, MS4A2, FCF1, CKM, TRIT1, CRHR1, OTUD3, CLPTM1, EP300, WNT4, CPEB1, FBXL19, UNC13A, FAM47E, ZC3H7B, P2RY12, SCARB2, STH, STX4, P2RY14, INAVA, GPR171, FCGR2A, PPP1R37, FGF11, EXOC3L2, ORAI3, SETD1A, GPR158, BCAM, CEACAM16, ADAM15, CLASRP, FDFT1, ISL2, VKORC1, TMEM106B, AREL1, IFNK, TMEM175, C1orf141, BCL7C, SPPL2C, APOC4, C9orf72, CLU, MARK4, RCN2, MAPT, POLR2A, P2RY13, COLQ, IL23R, ZNF112, SPEM1, PICALM, PRKCB

Column: BRB3-15-e71029-s001.xlsx-S16-Unnamed_1
Genes (25): CHRNB1, KNOP1, FCF1, RANGAP1, PROX2, CKM, SETD1A, INAVA, EP300, ZNF668, NLGN2, SCAPER, UBTF, POLR2A, CDC42, HSD3B7, OTUD3, VKORC1, STX4, P2RY14, PRKCB, ADAM15, MYCL, RPS6KL1, ZNF646

Column: BRB3-15-e71029-s001.xlsx-S16-Unnamed_2
Genes (26): NLGN2, RPS6KL1, ADAM15, P2RY14, UBTF, CKM, EP300, POLR2A, HSD3B7, CDC42, CHRNB1, VKORC1, FCF1, PRKCB, OTUD3, ZNF646, KNOP1, ZNF668, SETD1A, MYCL, PROX2, SCAPER, STX4, RANGAP1, EXOC3L2, INAVA

Column: BRB3-15-e71029-s001.xlsx-S17-Drug_Interaction_Analysis_Based_on_DGIdb; BRB3-15-e71029-s001.xlsx-S17-Unnamed_2
Genes (8): EP300, POLR2A, CHRNB1, VKORC1, CDC42, STX4, PRKCB, CKM
